Paper: PMC11769078
Source: Rummagene, which extracts columns of genes from supplementary tables. Genes are given as human symbols even where the study used another organism, and not in the table's order.

Column: polymers-17-00170.nxml-Table_1-PAMAM_Generation
Genes (5): MSH5 GPANK1 BAG6 CLIC1 C6orf47
